Gene lists read by software from the paper's tables and supplementary files (Rummagene). Names were converted to human gene symbols, whatever the organism studied; row order is not kept.

Genes (540): ABCA6, ABCA8, ABCC3, ACP3, ACSL5, ACSM3, ACTA2, ACTG2, ADGRF5, ADH1B, ADIPOQ, AEBP1, AGPAT5, AGR2, AGTR1, AIF1, AKR1C1, ALDH1A2, ANGPT1, ANK3, ANXA4, AOC3, AOX1, AP1M2, APOLD1, AQP1, ARFGAP3, ARG2, ARHGAP6, ARHGEF5, ASPN, ASRGL1, ATP2C2, BCHE, BDH1, BGN, BNC2, BST2, BUB1, C3, C4BPA, C7, CA3, CA8, CALB2, CASQ2, CAV1, CAVIN1, CAVIN2, CCDC102B, CCDC69, CCL16, CCL19, CCL2, CCL21, CCN1, CCN5, CCNB1, CCNB2, CD163, CD1C, CD24, CDC50B, CDCP1, CDH1, CDH19, CDH3, CDK1, CDS1, CEACAM1, CENPM, CEP55, CFB, CFH, CFP, CHI3L1, CHIT1, CHL1, CHODL, CHRDL1, CLDN10, CLDN15, CLDN3, CLDN4, CLDN5, CLDN7, CLEC10A, CLU, CMA1, CNDP2, CNKSR1, CNN1, COBL, COL14A1, COL16A1, COL7A1, COL8A2, COL9A3, COLEC12, COXFA4L2, CP, CPA3, CPE, CPVL, CRISP2, CRISP3, CSF1R, CSGALNACT1, CSPG4, CSRP1, CSTA, CTNNA2, CTSF, CTSG, CTSW, CWH43, CXCL12, CXCL2, CYBRD1, CYP26A1, CYTL1, DCLK1, DCTPP1, DDX52, DEFB1, DERA, DES, DIO2, DIRAS3, DKK3, DLGAP5, DLX5, DLX6, DNAJC10, DNAJC15, DPEP2, DPT, DPYSL3, DSP, DUOX1, DUSP4, EBF2, EDN3, EFEMP1, EGR1, EGR2, EHF, ELAPOR1, ELF3, ELMO1, ELP3, EMCN, EMX2, ENO2, EPCAM, EPCIP, EPHA3, EPHA4, ERBB3, ESRP1, EYA2, EZH2, F2RL1, FABP3, FABP4, FAM107A, FAM110B, FAM174B, FCER1A, FCGR2B, FCN1, FGF7, FHL1, FHL5, FILIP1L, FLNC, FMO1, FMO2, FMOD, FOLR2, FOS, FOXA2, FOXJ1, FOXL2, FRY, FRZB, FXYD1, FXYD6, FZD5, FZD7, GABRP, GAS1, GAS6, GATA6, GCNT3, GEM, GGT5, GIMAP6, GINS3, GJB1, GLT8D2, GMNN, GNLY, GPC3, GPR20, GRAMD1C, GREM1, GRHL2, GZMA, GZMB, HAL, HGD, HJURP, HLA-DPA1, HLA-DRB4, HMGCR, HNF1B, HOMER2, HOOK1, HOOK2, HOXA11, HOXB6, HOXC6, HOXC8, HP, HPN, HS3ST3A1, HSD11B1, HSD11B2, HSD17B2, HSD17B6, HSPB2, HSPB6, HSPB7, HSPB8, IDO1, IFI44L, IGFBP5, IGFBP6, IGLL5, IL11RA, IL15, IL20RA, IL2RB, IRAK3, IRF6, ISG20, ITGA7, ITGB8, ITGBL1, ITM2A, ITPR1, IVNS1ABP, JAM2, JCAD, JCHAIN, JPT1, KCNE4, KCNMA1, KCNMB1, KIF11, KIF15, KIF20A, KIF4A, KIR3DL1, KLF2, KLF5, KLK6, KLRC3, KLRD1, KMO, KRT19, KRT23, L1CAM, LAD1, LAMB3, LAMC3, LEP, LGALS2, LGR4, LGR5, LHFPL6, LILRB2, LIMS2, LLGL2, LMNB2, LMO3, LMOD1, LOXL1, LRRC31, LRRC59, LST1, LTBP2, LTC4S, LY96, LYL1, LYPLA1, LYVE1, MACROH2A2, MAD2L1, MAOA, MAP2K6, MAP7, MARCO, MCAM, MCCC2, MCTP1, MEF2C, MEIS2, MELK, MEOX1, MEOX2, MET, MFAP4, MFAP5, MGP, MME, MMP26, MMP28, MMRN2, MN1, MNDA, MPZ, MPZL2, MS4A4A, MSX1, MSX2, MT1F, MT1G, MUC1, MUC16, MXRA5, MYH11, MYL9, MYLK, MYO6, MYOT, NCF1, NETO2, NFASC, NGF, NGFR, NIBAN1, NKG7, NPY1R, NRN1, NTRK2, NUAK1, NUSAP1, OCLN, OGN, OVOL2, P2RY14, PAEP, PAPSS1, PAX2, PCLAF, PCOLCE2, PCP4, PDE1A, PDE2A, PDGFD, PDGFRL, PDLIM3, PDZK1, PECAM1, PEMT, PERP, PGBD5, PGM5, PGR, PIP5K1B, PLA2G2A, PLA2G7, PLCH1, PLIN1, PLLP, PLN, PLP1, PLPP2, PLS1, PLSCR4, PLTP, PLVAP, PLXDC2, PMAIP1, PON3, POPDC2, POPDC3, PPM1H, PPP1R12B, PPP1R16B, PPP1R1A, PPP1R3C, PRAME, PRC1, PRELP, PRF1, PRG4, PRKX, PROM1, PRSS12, PRSS16, PRSS8, PTCH1, PTGER3, PTGFR, PTGIS, PTPN3, PTPRR, PTPRZ1, QPCT, RAB25, RARRES1, RARRES2, RBM47, RCAN2, REEP1, RERGL, RGS2, RGS5, RNASE1, RNASE6, RNF43, ROBO3, RORB, RPRD1A, RRM2, RUSC2, S100A8, S100A9, S100B, S1PR1, SALL1, SCG2, SCGB1D2, SCGB2A1, SCGB2A2, SCN3A, SCN7A, SCNN1A, SCRG1, SELE, SELP, SEMA3C, SEMA3G, SEMA5A, SERINC5, SERPINI1, SFRP1, SGCA, SGCE, SGCG, SH3YL1, SLC15A1, SLC15A2, SLC15A3, SLC16A4, SLC18A2, SLC1A1, SLC22A3, SLC26A2, SLC27A2, SLC2A8, SLC34A2, SLC39A6, SLC3A1, SLC44A4, SLCO2A1, SLIT2, SLIT3, SLITRK3, SLPI, SORBS1, SORD, SPAG1, SPARCL1, SPC25, SPI1, SPINT1, SPINT2, SRD5A3, SRPX, STRA6, STX18, SYNM, SYNPO, TACR2, TAGLN, TCEAL2, TCF21, TCIM, TCN1, TDP1, TFAP2C, TFPI2, TIMP1, TIMP4, TMC5, TMEM176A, TMEM176B, TMEM47, TMPRSS4, TNFSF14, TNS1, TOM1L1, TOP2A, TOX3, TPD52, TPD52L1, TPM2, TPSAB1, TPX2, TSPAN1, TSPAN12, TSPAN2, TSPAN7, TTC9, TTK, UCP2, UGT8, UPK1B, UPK3B, VCAM1, VIPR2, VNN1, VSIG4, WFDC2, WIF1, WNT2, WNT2B, WNT5A, WWC1, ZBTB10, ZDHHC13, ZFHX4, ZFP36, ZFPM2, ZNF165, ZWINT
Column: Table_2.xlsx-diff_expr-Unnamed_0
Caption: up-regulated genes and 248 down-regulated genes in EC were identified ( Supplementary Figure 2, **Supplementary Table 2**)  Click here for additional data file

Genes (118): A2M, ACACB, ADGRF5, ADH1B, AEBP1, AGTR1, AKR1C1, ANXA6, AOC3, APOL3, AQP1, ARHGAP6, C7, CAVIN1, CBX7, CCDC69, CCN5, CDH5, CFH, CHRDL1, CLDN5, COL14A1, COL8A2, CPE, CSGALNACT1, CTSF, CWH43, CXCL12, DCLK1, DMD, DPYSL3, ELMO1, EPHA3, FABP4, FEZ1, FHL5, FMO2, FMOD, FRY, FRZB, FXYD1, FXYD6, FZD4, FZD7, GAS1, GATA6, GGT5, GIMAP6, GPC3, GYG1, HEG1, HMGB3, ICAM2, IFFO1, ISCU, ITGA7, ITM2A, ITPR1, JAM2, KLF2, LAMB2, LHFPL6, LTBP3, LY96, LYVE1, MAP7, MCCC2, MEIS2, MEOX2, MFAP4, MMRN2, MN1, MYH11, MYL9, NFASC, NFATC1, NGF, NIBAN1, NR3C1, NRN1, NTRK2, NUAK1, PAPSS1, PDE1A, PDE2A, PDGFRL, PDLIM2, PDLIM3, PECAM1, PLSCR4, PMP22, PPP1R16B, PPP1R3C, PRELP, PTGER3, PTGFR, PTGIS, RARRES2, RCAN2, RUSC2, S1PR1, SELP, SGCE, SH3BP5, SLIT3, SPTAN1, SPTBN1, SRPX, STXBP1, SYNPO, TCEAL2, TCF21, TNS1, TPD52, TSPAN4, TSPAN7, VCAM1, ZFPM2
Column: Table_1.xlsx-Sheet1-gene
Caption: which were identified as differential immune cell-related genes in endometriosis ( Figure 2F ; **Supplementary Table 1**)  Click here for additional data file

Paper: PMC9745028
